Paper: PMC11938659 (part 4 of 7)
Gene lists read by software from the paper's tables and supplementary files (Rummagene). Names were converted to human gene symbols, whatever the organism studied; row order is not kept.

Column: 12864_2025_11415_MOESM11_ESM.xlsx-NOMO-1_comparisons-Increasing_NOMO-1_rel_MV4_11; 12864_2025_11415_MOESM11_ESM.xlsx-MV4_11_comparisons-Decreasing_MV4_11_rel_NOMO-1
Genes (2064): HIP1R, RPL39L, FER1L6, RNF130, PTGER2, GJD3, TMEM38B, MPP7, SLC14A2, ADRA2B, SLC5A5, TLR3, TMTC2, CAPN12, ACVR1C, S1PR4, RAB27B, IRAK2, CD22, MANSC1, VSTM1, BAALC, CHCHD7, BIRC7, CUEDC1, PRSS57, CHMP4C, GPR158, NKAIN2, HLA-DQB2, NPR2, TSPAN2, CHP1, DDX60L, LTK, TPSD1, KCNE5, TOX2, HOXA5, PRRT4, PAIP2B, BMI1, CHST12, ARAP3, BDKRB2, MAPK10, GBP3, DRAM1, NGEF, NUDT12, ALAS1, GALNT10, CLCF1, MT2A, ILDR2, OVCH1, ADGRL1, FOXC1, CD109, PADI2, CDC42EP4, CXCL16, TMEM45A, MFGE8, SSC4D, CSF3R, FJX1, SLC47A2, ABCB11, SH2D1A, HLA-DOA, CIITA, TSPAN32, ACOD1, WNT5B, MYH16, DNAJC1, HDAC9, ANKRD6, NOS1AP, SLC26A8, PIP4P2, ZNF649, JAKMIP2, HGF, MTARC1, ANKRD22, RBBP7, CADM1, TSHZ2, FAM24B, PROC, DEPTOR, PYHIN1, SPINT1, ARL2, MERTK, HSBP1L1, CD37, VCX, N4BP3, ARAP2, SLC2A10, KSR2, SLC30A4, TIAM1, COCH, MYO1D, TFCP2L1, DSE, TNXB, SPTA1, BMP4, PRKCH, EPCAM, SIGLEC5, MPP1, FAM180B, PLEKHA2, TSPOAP1, MEGF9, PPP1R1C, CDHR1, APP, HGD, GPX3, RIC3, SAMD11, GRIK1, H3C6, HOXA1, YBX2, POU2F2, TRAF1, CRYL1, TBC1D2, ADGRG3, EHHADH, ANXA5, HOXA7, NMNAT3, CLEC4A, FUT6, KCNF1, GOLGA8S, HLA-DMB, HTRA1, ZNF665, EFCC1, FBLN5, ASCL2, ACSS2, GJB6, BIK, SLC12A8, SLAMF6, SCRN1, DOCK9, HLA-DRB1, TNFSF13B, CDKN2C, PDE1C, HSH2D, WFIKKN1, A2M, DENND2A, KCNK12, PALLD, SNX24, TMSB15B, SCGB3A1, ATP13A4, ASRGL1, SYNGR1, KL, MISP3, TSGA10, TMT1B, PSD, RNF144B, ACSF2, ARID5B, CD79B, SH3BP4, SLC17A5, CCKBR, ELOVL6, STYXL1, CCL4, LHPP, DDX60, PLXNA2, TNFRSF12A, ABLIM1, KCNH7, KLHL35, PARM1, NID1, LMNTD2, ABLIM2, CRYZL2P-SEC16B, NDRG2, RGS4, BEX2, OTOF, CNTNAP1, LVRN, PDGFRL, CABYR, THSD1, PLCL1, CNFN, PAPLN, ABHD8, NUAK2, SHE, SELL, MUC13, CD300A, FBXL16, CLEC12A, IGFBP7, XK, SEPTIN4, LRRC10B, RAB11FIP5, FAM131B, TTC9, AK8, FDFT1, FOXH1, ENPP5, RTP4, PLEKHM3, ZNF660, MSRB1, GALNT12, SLC22A16, OTUD1, MROH8, GLI2, RAP1GAP, MCTP2, NSUN5, C1QB, EGLN1, RAD51B, TMEM144, NAALADL2, RASGEF1B, C2, TRERF1, TIPE3, BTN3A3, COL5A2, MMP8, SH2D2A, SELPLG, GZMA, HPGD, ZFHX3, ACVR2A, SLC1A1, AK4, CDCP1, TVP23C, UTS2, GABRB1, PTPN22, SLC15A3, TNNT1, SEL1L3, DMC1, PTX3, PNPLA1, PLA2G4D, PRSS21, PLD4, FCGBP, RXRG, SULT1A1, CXCR2, PLXND1, S100A12, HRC, LRMDA, PAM, ODAD1, ELOVL7, TMC7, MAGEH1, ALOX5, PIP5K1B, C11orf21, DNAH11, ZDBF2, NFIA, AVIL, TPD52, TSPYL5, CSGALNACT1, TNFSF15, ATP2B2, MAP3K5, ZG16B, NSG1, SNX7, TNFRSF9, TSC22D1, SLC25A40, HLA-DQA2, B4GALT4, MYCL, RARRES1, TNFSF10, HNF4A, LY6K, SLC39A10, ST6GALNAC3, HDGFL3, FGR, ZNF853, MSRA, DLL1, COL25A1, GRK1, MOK, GRAP2, DEFA4, CARMIL1, GOLGA7B, NRP2, IL12A, CACNB2, ZNF518B, ZBTB38, OBSL1, CLC, ZNF439, COL6A3, FYN, FOXO1, MEI1, BST1, ARL5C, CFAP92, CEACAM6, PLXNA4, NPHS2, KLHDC7B, LYZ, LRG1, CBR3, RHPN1, NHLRC1, PPP1R1B, AKAP3, ME1, KCNJ11, RAMP1, ATL1, ADGRD1, EPS8L3, PRLR, ST18, ROR2, SLC9A9, CD14, ADGRE3, STXBP5, MARCHF9, QPCT, POU3F1, EVA1C, KRT18, TSPAN13, ZKSCAN7, MARCKS, MPZL2, RAPH1, CACNA1E, MN1, ST6GAL1, SLC31A2, C2orf15, BACE2, LGMN, GRIN2B, LILRB2, PALM, CHST7, TRIM2, RET, RAB36, SERINC5, TINAGL1, ALDH3A1, AZIN2, ARHGAP42, POMGNT2, RYR1, HLA-F, ATP2A1, FHOD3, CLEC17A, KANK4, LNX1, PXN, DLG5, UST, GPR27, DEFA6, IFIT5, TBC1D1, LDHD, PPM1L, C16orf96, CRABP1, METTL9, PRSS12, RSPO2, MT1H, CACNA1C, LTBP2, CES1, SLC7A11, FXYD6, SARM1, JPH1, LPL, ADAM8, ZNF334, RTN1, SERPINB1, PITPNM2, DEPP1, CELSR3, ADORA2A, STAT4, TLR6, TCEANC, FYB1, SYCE2, RND1, TMC4, CLEC2B, TNIK, MORN3, TMEM71, IRGM, SEZ6L, TWIST2, GAREM1, DNAH6, FXYD5, TPST1, P3H4, SHISA2, SIGLEC9, P2RX4, KLHL30, CTSO, COL24A1, CDR2L, TJP3, CDC42BPG, GK5, ADAP2, INKA1, AMIGO2, SNAP25, SLC66A3, DYSF, PLIN5, SULT1A2, H3C8, KASH5, ZBED3, MEST, FAM111B, PLXDC1, DLEC1, DMRT3, SMAD1, SLC9A7, RASGRP3, KCNC3, VCAN, HLA-DPB1, ARHGEF10, CHRFAM7A, S100A4, RAB3IP, PPM1H, TMEM8B, C3AR1, DYNLT5, MARCHF1, SPP1, SLC29A2, DAPK2, COLEC11, FZD9, ROBO1, TAL2, RUFY4, VCL, TMEM191C, MVK, ZNF789, ORM2, OVOL1, HOXA4, LRIT3, CDRT4, ADPRHL1, NEDD4L, TMEM63C, MXRA8, ARHGEF10L, UGT8, TOP6BL, SLC51A, CEACAM1, NEO1, TAS1R3, HEATR5A, TTC39A, GARIN1A, NEBL, SYTL4, DAPP1, AEBP1, ACOT4, DYDC2, APBB2, EPHA1, ACBD7, HLA-DRB5, SIX1, RGS20, PTH2R, CNN3, MMP15, FPR1, APOBEC3B, MTSS1, TMSB4X, COTL1, CT45A1, CRYBG2, CD200R1, PLPPR4, DISP1, NIPSNAP3A, TCN2, SMC1B, MAPK13, SNCA, LILRA5, SMIM14, CDC14B, EIF4H, COL19A1, CMTM7, KRT31, C3, FRY, IL31RA, LSP1, CREB3, MT3, NCF2, FAM169A, IGF1R, HLA-DMA, FAAH, PHKA2, ZP3, GLT1D1, PTPRO, ZNF395, F8, PRUNE2, ABCC6, CAPN3, HOMER3, SERPINB10, LMTK3, CHIT1, RIN3, BEX4, TES, FILIP1, USP44, DLEU7, RHBDD2, CAMKV, BEND5, ARC, BTLA, IGSF6, TC2N, GALNT4, PTPRH, TSPAN33, TBC1D10C, CD93, B4GALT6, LOXL4, MGAT4C, RALGPS2, PLEKHA5, AFF2, TKTL1, ADCY2, MELTF, LILRA2, IFNGR1, MAN1C1, NRGN, NPTXR, ST6GALNAC2, TMEM255B, FAM194C, VAX2, UNC5CL, PLS1, PDGFRB, PTPN20, SPON1, CFAP69, HMGCS1, RNLS, DRC7, GATM, SLC7A7, NR2F2, SCX, BEX1, STAP1, DDR1, RDH16, CEP112, ADRB1, CHST15, CCL28, DLG3, IL18RAP, C1QTNF3, MGLL, HHLA2, GP9, C19orf81, EHD3, SOX13, EGLN3, S1PR5, OLIG2, EFEMP1, MDH2, ACE, USP51, SYT3, SH3TC1, TPTE2, SYCE1L, DHCR7, B3GALNT1, CYFIP2, MYBPHL, SLC1A3, COL8A2, SIM1, APOBEC3F, SGK1, FHIP1A, ANKRD55, BTN3A1, MSRB3, CLU, GADD45G, NOX5, TCP11L2, PPP1R3G, TNFRSF25, TMT1A, LRRK1, ITPR3, KCNN3, TMEM92, MAST4, NIPAL4, SERPINI1, TCEAL4, PERP, HACD1, TOP1MT, EHD2, SLC8A1, ACP6, ANKH, MEIG1, GZMH, PRXL2A, HLA-A, HOXC6, OTUB2, RCC1L, WFDC2, SFRP5, PATJ, P3H2, QSOX1, TLE2, CARMIL2, HSD17B8, CRACR2B, ARMH1, PLCB1, CARD11, FILIP1L, SH2D3C, ATP6V0D2, PLEKHA4, LAMP3, NKG7, EDDM13, CLMN, GIMAP4, CMBL, EPCIP, BRSK2, PLXNC1, VNN1, SHF, TUNAR, SLC40A1, ST3GAL6, MYO15B, MDK, BLNK, SYCP3, SPAG17, GPA33, C5AR1, KIAA0513, KRT80, MYO1B, P2RY13, TMEM65, BCL2A1, SLC15A4, PLAG1, CLEC2A, SLCO2B1, AFAP1L2, TESK2, UBAC1, SLC24A4, EBP, CLDN23, GPX7, SLC8B1, CD86, CRTAM, SLC6A12, DMD, TMEM176B, MPO, FZD2, FAM186B, WFS1, PHACTR1, ERP27, CTPS2, ICAM4, ZDHHC2, GASK1A, STEAP4, CD58, VSTM2L, TMEM31, SMIM10, OLIG1, OR52K2, KLF4, STAMBPL1, RASGRP4, GNA14, RYR3, FBN2, FCMR, BIRC3, MST1R, KLK1, RFC2, SHH, RAB40AL, TMEM238, AKR1E2, GPC5, PLAC8, TENM4, C19orf38, PLEKHA6, KCNN1, MTMR7, COL4A1, DNAJC6, ANKRD33B, METRNL, TRMT9B, MAMLD1, NXF3, CTNNA2, CPSF4L, BMX, IL6ST, BLVRA, SMAGP, MFAP4, KIAA1755, AP5B1, ENTPD1, TP53I11, M1AP, PDE8A, IRAG2, PPEF1, RAB9B, OLFML2A, KCNMA1, ZNF831, IL23R, LYPD3, AP1S2, CHST4, SLC9A3, GAB1, TUBA4A, IFTAP, TET2, CCNA1, ARMCX2, OR4C6, SMAD9, SRD5A1, ZNF572, MYRFL, GPR141, P2RY10, SDSL, KCNK13, TFAP2A, HID1, SLC26A7, ACY3, PRAME, LRP2, F13A1, TNK2, WNT5A, PM20D1, ZNF501, AOC1, CD244, CHI3L1, CC2D2B, BAMBI, CLDN10, OFD1, FABP7, IRF6, DLGAP3, ZNF165, TTN, SUSD3, FLRT3, EMP1, SPSB1, VPS9D1, NLGN3, CEACAM3, RASSF6, RNF135, GLDN, ZNF366, GOLGA8N, RGL4, FAT1, ITGAM, GJB2, NLRC3, PDE9A, ZNF467, DMTN, SHOX, JMJD1C, COL5A1, HOXC4, ADHFE1, KCNJ2, PRDM8, PRKG2, SAGE1, SGPP1, RAG1, GABRR2, NFATC2, CRADD, C1QC, ETHE1, KIF16B, EDEM2, SLC7A8, SPEG, CLEC7A, LOXL3, DNHD1, COL23A1, CORO2A, TIRAP, GET4, WWC3, VEGFA, LRRC37B, GAPT, IFI30, CCL3L1, PAK1, AFAP1L1, DNAAF11, MAPK8IP2, RAB9A, HAL, MYH7B, LILRB3, ZNF630, TAS2R60, GEMIN8, CLEC9A, TMEM132B, AIM2, PFKFB3, MESP2, CLIP2, HSPB1, SNX10, KIAA0040, ZC3H12C, GALNT14, CATSPERT, PKP2, NEU1, FAM110B, DCLK3, MARVELD2, TMEM175, FLRT1, PLCL2, MCC, IQSEC3, CRYBB1, GTF2IRD2, ANXA8L1, SH3RF2, TSLP, C1GALT1C1L, EXD3, VIL1, MYO7B, GTPBP10, USP27X, SLC38A1, LILRA6, PARP9, JAK3, LRRTM4, CAT, CD8A, TMEM217, TIMD4, SLC23A3, ANXA8, NFE2, NEURL1B, NEIL1, RETN, NR1I2, B4GALNT1, STARD4, ZBTB7C, SIL1, ADGRE1, C6orf52, FSCN1, NPTX2, GRAMD1C, IFNLR1, DDIT4L, CCDC69, MID1, ROPN1B, SYTL1, NOG, TPD52L1, ICA1, DLX6, NRCAM, ANGPT4, SUCNR1, TLR7, ADAMDEC1, GALE, ERG28, CERS4, ADRA2C, THEMIS2, CASP6, MYO5B, DLX5, FRMD4B, BANK1, ZNF843, DSG2, TGM2, ICAM3, PLD3, ZNF701, GLIPR2, ATP8A2, CD74, RAB40A, HTRA3, RUSC2, FGF19, CEL, PDK4, MAP3K8, PAQR5, PILRA, GOLGA8K, ESRRG, CYP1B1, FHIT, SDHAF3, RAB2A, GBP2, PCSK6, DDIT4, UPK3B, MACC1, PNMA2, GLTP, HYI, GPAT2, SLC35F1, FCRL5, CRYBG1, MET, ZNF219, CD70, FCER2, IL18, SRMS, ERAP1, KIT, ZCWPW1, GYG1, ADORA3, GGT7, MT1G, SYNE4, ZNF28, RBM47, DNAJC30, THBS1, REPS2, NUP62CL, VWDE, CR1L, HES1, PLEKHA1, LRRK2, REM2, SPATC1, SLC41A2, S100A3, DGKG, FBP1, ULBP1, CD48, SORT1, FLNB, MCF2L2, MOCOS, CLDN1, TBL1X, RAVER2, LRP10, EBF4, LPAR3, SYT6, CACNA2D1, CCDC50, CEBPE, HEXB, GATA2, MAFB, RPN1, RNASE3, PHF24, SHISAL2A, EEFSEC, RP1L1, FGD2, PELI3, SPDYE18, SLC4A5, NRTN, CX3CR1, SLC25A27, FOLR3, CDHR2, MGAM, PTGS1, SLC27A2, MTMR1, TRPS1, B3GNT8, AOAH, CNIH2, DSP, STAT5A, PPT2, VNN2, LY86, MMEL1, ANTXR2, FLT1, BCAM, CFAP57, FRMPD4, MS4A4A, SAMSN1, ELFN1, KIAA1217, ABHD4, ANKRD34B, IL1RAPL2, CCL22, ESAM, C1orf115, WBP2NL, XDH, CCDC149, PTTG2, TACC2, ALDH3A2, TLR4, ITGA3, ARMC12, ARRDC3, LOXHD1, EML6, TMEM243, CCDC122, AOC3, SLC2A8, HTR1F, SLC16A7, C1orf226, RAPGEF3, HEXA, PLA2G4F, JHY, FRK, AGPAT4, RASL11A, GRIK5, SPAG6, ANO3, RIBC2, ELMO1, SLC22A13, ARSD, STAC2, CLDN15, PAPSS1, ALG1L2, SLIT2, FUCA1, SERTAD2, FRRS1, SEMA3C, CA8, FGD4, ZNF704, PADI4, LRATD2, PPP1R13L, SCPEP1, GPR20, FAM9B, ECHDC3, MT1F, SALL4, PITPNC1, MEIOC, ZNF521, PCLO, EVI2B, TOX, KRT86, SPACDR, TESMIN, TBXAS1, PRRG4, MAP3K9, ECHDC2, SMIM33, BCAR3, RASGRP1, ADCY4, SLFNL1, NTM, CDA, FBXO17, P2RX7, SMPDL3A, CLCC1, MAGI2, CCDC141, NHSL2, SKAP1, COMMD3, RGS1, AADAT, IL18R1, KIF26B, GOLGA8B, PNPLA4, GTF2IRD2B, TRANK1, DEUP1, LDLRAD4, SLA, ZFP57, COL1A1, FAM174B, SYNE1, PECAM1, CCDC88B, SPAG16, HCN4, GLYATL1, CHRDL1, ARHGAP24, SAMD9L, CD9, SCNN1A, DRC1, CPVL, PRAM1, BACH2, EYA1, ANOS1, VSIG4, NHLRC3, FAM163A, DYNC1I1, TNNI3, EPB41L4B, CBLN1, COLEC12, PLA2G7, MSANTD1, OBSCN, RHCE, JPH4, CXCL10, PPP1R26, TNNC2, AKAP12, TBL2, OLR1, PLAAT4, ITGAD, ARL6IP5, NFAM1, DES, BEND7, MBNL2, FZD6, TKT, TDRD10, S100A9, DDO, EXO5, F8A1, SLC22A15, SMIM1, DACT1, ARK2C, SEC16B, MAPK7, CTSB, ZMAT1, BCORL1, CIROZ, ALDH8A1, KITLG, ABLIM3, FAM107B, KIF1B, SIGLEC14, FTCDNL1, UBASH3B, MAFA, STOX2, EPPK1, CALD1, SNTB2, RGMB, CNR2, CCR10, PLAAT1, SPINK2, ABCA13, GOLGA8H, CACNA1I, C5AR2, FHDC1, ADGRL2, SGMS2, HLA-DRA, CTSH, AGR2, BHLHE22, CPNE9, NHSL3, TMEM236, SEMA4F, MPPED1, XKR5, SEM1, CD300LB, GOT1, SPOCD1, OR52K1, SEMA6B, TET1, RHOD, CAMK4, C8G, LITAF, PLPP4, VWA5A, GPRIN3, ADAMTS3, ADAM33, BEGAIN, PARP15, TDRD9, PPL, JUP, GM2A, MB21D2, CD80, SYTL3, NAGK, ADAMTS10, ZBTB16, HDHD3, NEIL3, CLDN12, ABTB3, SCG2, LYL1, VWA2, GPRASP3, SLC25A41, RBP7, PHKB, TPBG, CPD, STARD10, ANXA9, PI15, NEB, RGMA, H1-0, MAMDC2, PAQR8, TXK, THNSL2, ANXA1, SLCO4C1, CRLF2, CAMP, SPTB, FANCF, TRIM6, PXYLP1, PPP1R13B, PRTFDC1, LMTK1, NPC2, PRDM11, P2RY1, MYO6, STIM1, SLC52A1, SYNJ2BP, HSPB7, FIGNL2, ST14, KHDC1, GALNT3, RNF180, CCL4L2, ACP5, MSC, BRME1, FAR2, FKBP10, MSR1, COMTD1, CACNB1, GALR2, GAS2, MDFI, RSAD2, HLA-C, TUBA1A, REELD1, GPAM, MRC1, INPP5J, H2AJ, SPTBN1, SLC25A4, C4BPA, ANXA2R, TAMALIN, CD69, CACNA1A, CHDH, HOXA6, IFT57, GABRA4, KCNE1, ZNF841, SRGN, MGAT5B, DHRS12, LPCAT2, CLIC2, PEX5L, PRDM16, CCDC3, ANKRD31, SLC11A1, LRRC75A, LKAAEAR1, SLC16A6, WNK4, SEMA3A, TRIM71, DIPK1B, CA11, DLGAP1, C17orf100, GSN, SCML1, DNASE2, RAB3C, LARGE2, TYROBP, LRRC61, ZNF608, HCAR3, CLMP, CDK6, B2M, PLCD4, JADE3, UNC80, ACAP1, OAS3, RGCC, TXNRD3, GGACT, SYNE2, GNAI1, C1QL4, BEX5, SLC25A34, KCNQ5, CYP51A1, CPAMD8, RBMS3, EVI2A, SDS, TENT5A, RPGRIP1, ORM1, PLAGL1, EIF4E3, STKLD1, HAVCR2, UBE2L6, TDRD7, TUBA4B, NIBAN1, SLAMF7, PPM1M, IL1R1, C1orf54, TCF15, PLAAT3, ARMCX5-GPRASP2, C4A, KLHL31, CACNA1F, PSAP, TTC22, CD177, FCGR3A, PDE3A, DTX2, RRAGB, CLIC6, DBNDD2, SLC6A16, SLFN5, CLEC5A, EPHB1, MACROD2, CMTM8, SVIL, MAP3K13, NOS1, EFCAB12, TMEM51, CRISPLD2, LCN12, SPINT2, ADAMTS12, ATP6V1G2, NAIP, ASB2, CFAP20DC, ADM, EPB41L3, SNED1, HAPLN3, TRAF3IP2, CLDN9, FBLN2, NCAM2, ASAP1, KCNMB3, TRPC5OS, GDPD3, TMEM266, SMARCA1, ADORA1, MEP1A, TBC1D9, GTSF1, ZFP3, ROBO3, CD28, C19orf18, GKAP1, PENK, EMILIN1, S100P, TRIM69, GPSM2, LDLRAP1, APOBEC3A, ACOT1, SNX25, BPI, DCST2, DHRS3, CACHD1, GPAT3, LGALS3, ICAM2, IL20RB, ZNF488, RBP4, ADD3, CAMSAP3, SHROOM4, LRRC1, CR1, PLBD1, CALN1, DNAH10, ZBTB20, CNIH4, APOE, IL9R, HOXA3, GFI1B, NT5DC1, PIGZ, GAS7, FGF9, ZDHHC19, RAP2B, CMTM4, PRKCZ, LBH, HLA-DQA1, EML5, TRIM7, KLRF1, ACSS1, ADAM19, COL1A2, BMAL1, NPM2, F12, KLF8, HRH4, HP, PINLYP, TMEM60, IGSF9, MSLN, TLR5, SLC18B1, KCNIP1, TREML4, MS4A4E, KCNA3, TMEM106C, LPAR6, ORAI2, TNNI2, TP63, MTARC2, SH2D3A, SLC10A2, PCBP3, TRIM46, ITGAX, ACTA2, SERPINE2, GDF7, FLACC1, BHLHA15, SAMD12, NDST1, SEL1L2, EPS8L2, ALCAM, CCL25, STEAP1, LGALS9C, MCAM, ASIC2, ACOT2, KRT81, GADD45A, SMIM5, CXCR1, SGK2, APOL1, S100A6, NPIPB15, CYSTM1, SELENOP, PKIG, PLEKHF2, OSBP2, LY96, FAM209A, SAT1, NRXN1, FCRLA, GPRC5C, CCDC68, PRDX5, LIPG, DPEP3, TUFT1, DHRS9, APLP2, HNF4G, SLC49A3, NME8, CLEC12B, CNKSR2, FFAR2, SLC47A1, PKNOX2, RASD1, IL2RG, SHROOM3, PICK1, MAB21L3, CD84, SWAP70, NOTUM, NLRC4, SLC29A4, PPARGC1A, SBF2, TSKS, CHN2, CDK14, ZNF703, CD52, FZD5, KLF1, ZMYND12, TMEM52B, MYH15, SLC60A1, MYLK3, GPR34, NIPA1, RIPOR2, CLCNKA, JAZF1, CYP2R1, COG4, ANGPT1, GLB1L, LAMA3, MATN2, CD300E, SMIM24, ENPP4, TMEM74, TMEM120A, ECEL1, TM6SF1, COXFA4L3, LYRM9, AMN, CPE, KBTBD11, HMSD, TMEM156, DOP1A, LEPR, KHDRBS3, TDRD5, SCD5, SCN8A, CLMB, HFE, CMKLR1, PARP12, DTNB, MEIS3, NR6A1, MYO18A, TREML2, SLC2A14, CETP, ABTB2, GPRASP1, AMMECR1, CLEC4C, SRSF12, B3GNT5, IL12RB2, IL1A, TLR1, TLR8, ZNF69, SKIDA1, SPNS3, GCNT2, PNMA3, GPR15LG, CSF2RA, DEFB1, PEAR1, TRIM73, POU6F1, CUX2, ATP8A1, TRIO, TMOD1, HOPX, ANXA3, GUCY2D, STK17A, HOMER2, DNAJC4, TDO2, SETBP1, KIF13A, ETNK2, SMPDL3B, ADA2, RASGRF2, GBP1, WFDC1, TRPM8, GXYLT2, FGF17, AIG1, SNX9, TMCC3, FAM171A1, CYP27A1, CLTRN, IGSF3, CLCN1, SOX5, EHD4, ARG2, TNN, TRPA1, KCNG1, EPHA2, DBP, SLC16A14, CUZD1, RANBP17, ARHGAP31, MYOM2, ACTN2, TLN2, QTGAL, PLB1, ANO9, ME3, NANOG, TRABD2A, ATP6V0A1, SYT17, HECTD2, GPR150, NANOS3, DDAH1, MFSD6L, GBP5, HGSNAT, MTMR11, PGM1, PCED1B, LGALS9B, FCSK, IVL, RAB11FIP4, GOLGA8A, MCUB, BSPRY, ZNF577, MT1M, SAMD4A, LBX2, MAGED2, TNFAIP8, IFFO2, RAI14, MYL11, SERINC2, GHRL, ZC2HC1C, ZNF772, SCAND3, NOMO2, GCNT1, RNF112, CHRNA7, DACH1, DHRS7, ENHO, DCHS2, KLHL6, FHL2, COL9A2, PLEKHG4, TRIM72, S100A8, TMEM273, PSTPIP2, KY, COL9A3, SORCS2, PTAFR, ARNT2, RORB, NIPSNAP3B, BAIAP2L1, TMTC1, PTPN13, ARMCX1, PCSK5, GFRA3, CCR7, DGKK, SGIP1, HCAR2, FN3K, FAM20A, ELL2, F11R, GLRX, FOXO6, ACVR1, HK3, QPRT, OCIAD2, CLNK, ACOX2, CYP7B1, RIMKLB, IQCN, MPL, AREG, BTG1, DRC12, SLFN13, LMO1, APPL1, MAF, SERPINB2, STX1B, CELA1, PCMT1, PLD1, PLPP3, MLF1, NPIPB6, ANPEP, OMG, RAB32, FRMD3, LIPN, BCO2, SEMA6D, DHX58, TMEM176A, MITF, RBKS, SIGLEC15, FBXO27, DHRS1, TLR10, TBC1D8B, MCF2L, SH3TC2, SFTPD, FCN1, CYS1, SLC22A5, GPR156, ZNF239, ELOVL3, MYRF, HTRA4, GSPT2, GPRASP2, SCARA5, NAV1, GDA, DCDC1, GOLGA8R, CTSD, OPLAH, ELANE, HESX1, ISYNA1, CFAP99, TCEA3, KCNC4, CYB5R2, SRI, SLC22A4, PNOC, AK7, SOCS2, ASB9, SERPINF2, ZBTB8A, MGAT4A, PCP2, YPEL4, RUBCNL, ETFBKMT, TMEM62, MORC4, GRPR, ARMCX5, IL22RA2, TFEC, AP1G2, CLEC4F, GPNMB, OCLN, PMFBP1, MYLK4, RNF208, CST7, GPM6B, CDKN1C, LAT2, MAS1, GPC4, EN2, ZNF600, RNF24, GMDS, SMIM10L2A, ACTR3C, STX11, TMEM220, MFSD6, FBLN1, CAP2, FSTL1, AP3B2, LYPD5, FPR2, ZNF544, RASD2, GRAMD1B, ID3, EPHB2, FPR3, STK33, LAMB1, CD79A, CKM, KCND1, HLA-B, ESPNL, KRT8, PDE1B, ADAM28, GASK1B, ABCC3, ZNF606, DIPK2A, NOXA1, PKD1L1, KCNQ1, EXPH5, CEMIP, KPNA7, HSD17B14, KBTBD12, SP140, TMCC2, PIK3R6, EOMES, DPEP2, FCAR, TPSB2, HLA-DPA1
